Paper: PMC4511816
Gene lists read by software from the paper's tables and supplementary files (Rummagene). Names were converted to human gene symbols, whatever the organism studied; row order is not kept.

Column: elife06322s002.docx-0-Gene
Caption: to impact protein function. Of these, 12 non-pathogenic SNVs were excluded from subsequent analysis (**Supplementary file 1**)  12 non-pathogenic rare missense or nonsense single nucleotide variants (SNVs) and major reasons for exclusion.DOI: http://dx.doi.org/10.7554/eLife.06322.017
Genes (6): HMGCS2, MVD, ACAT2, ACAT1, HMGCR, IDI2
